Paper: PMC6763780
Source: Rummagene, which extracts columns of genes from supplementary tables. Genes are given as human symbols even where the study used another organism, and not in the table's order.

Column: MOL2-13-2278.nxml--mRNA
Caption: As illustrated in Table **4**  miR‐4465 correlating genes with both predicted target scores and significant regulation in bevacizumab‐responding patients from week 0 to week 25BIDPNRC1C20orf24HMGA1EZH2MEMO1TTC13ARPC3KPNA2EPC1HOXA5FLVCR1FAM172ACCDC28ADEPDC1BE2F7CKS2UCK2ZNF598INTUARMCX4PHF21APELI2FAM49BIL2RADEPDC1
Genes (26): ARB2A, ARMCX4, ARPC3, BID, CCDC28A, CKS2, CYRIB, DEPDC1, DEPDC1B, E2F7, EPC1, EZH2, FLVCR1, HMGA1, HOXA5, IL2RA, INTU, KPNA2, MEMO1, PELI2, PHF21A, PNRC1, RAB5IF, TTC13, UCK2, ZNF598

Column: MOL2-13-2278-s002.xlsx-Suppl_table_7-Unnamed_8
Caption: present in the five clusters in Fig. 1A seemed to consistently cluster together (Table **S1**)  Table S1. miRNAs present within each of the clusters illustrated in Fig. 1. Table S2. Significantly differentially expressed miRNAs between OR and non‐responders at week 0, regardless of treatment arm. Table S3. (A) Significantly differentially expressed miRNAs from week 0 to week 25 in the chemotherapy arm, regardless of treatment response. (B) Significantly differentially expressed miRNAs from week 0 to week 25 in the Bev arm, regardless of treatment response. (C) Significantly differentially expressed miRNAs from week 0 to week 25 in both treatment arms, regardless of treatment response. Table S4. Bivariate regression model wherein protein expression was modeled as a function of powers of mRNA in‐cis and miRNA expression. The model was applied to mRNA and protein expression for 210 selected cancer‐associated genes and the 627 miRNAs studied here. The effect of one miRNA at a time was considered, for all three time points. The beta value indicates the association between a miRNA and a protein. Table S5. (A) Significantly differentially expressed miRNAs between week 0 and week 25 in responding patients in the chemotherapy arm. (B) Significantly differentially expressed miRNAs between week 0 and week 25 in responding patients in the Bev arm. (C) Significantly differentially expressed miRNAs from week 0 to week 25 in both treatment arms, regardless of treatment response. Table S6. Correlations between proliferation score and significantly differentially expressed miRNAs between week 0 and week 25 in Bev‐responding patients. Table S7. Correlations between mRNAs and significantly differentially expressed miRNAs between week 0 and week 25 in Bev treated responders. Table S8. Ingenuity pathways derived from genes with significant correlation to the five Bev‐associated miRNAs. Table S9. (A) Significantly differentially expressed mRNAs between week 0 and week 25 within responding patients in the Bev arm. (B) Significantly differentially expressed mRNAs between week 0 and week 25 within responding patients in the chemotherapy arm  Click here for additional data file
Genes (1183): AARS1, AASS, ABCA8, ABCC1, ABCC10, ABCD1, ABCF1, ABHD12, ABLIM1, ABLIM3, ABRACL, ABTB1, ACACB, ACOT8, ACTL6A, ACTR3, ADAM19, ADAM20, ADAM8, ADAMDEC1, ADAMTS5, ADH1A, ADH1C, ADHFE1, ADRM1, AGMAT, AGO2, AGO4, AHNAK, AK3, AK5, AKAP11, AKT1S1, ALDH16A1, ALDH6A1, ALG11, ALG3, ALYREF, AMT, AMY1C, ANAPC11, ANKAR, ANLN, ANP32E, APBB3, APEX2, APOBEC3B, APOBR, APOC2, AQP1, AQP9, ARB2A, ARHGAP11A, ARHGAP11B, ARHGEF39, ARID5A, ARL5B, ARL6IP1, ARMCX1, ARMCX4, ARPC3, ARPC4, ASCC1, ASF1B, ASPM, ASPRV1, ATAD2, ATAD5, ATL3, ATP13A1, ATP1B2, ATP5MC3, ATP6V1C2, ATXN3, AUNIP, AURKA, AURKB, BAK1, BARD1, BAX, BAZ1A, BBS9, BCL2, BCL2A1, BCL2L12, BEX4, BID, BIN3, BIRC5, BLM, BLTP1, BMP8A, BNIP3L, BOLA2B, BOLA3, BOP1, BORA, BRCA1, BRCA2, BRI3BP, BRIP1, BST2, BTF3, BUB1, BUB1B, BYSL, C18orf54, C1orf115, C1orf21, C2, C20orf141, C3orf18, C4orf46, C7, C8orf76, CACYBP, CAD, CALCOCO1, CALR, CAPN15, CAST, CAV1, CAVIN2, CBX2, CBX3, CBX7, CBX8, CCDC134, CCDC137, CCDC167, CCDC178, CCDC18, CCDC25, CCDC28A, CCDC7, CCDC77, CCL14, CCL8, CCNA2, CCNB1, CCNB2, CCNE1, CCNE2, CCNG1, CCNYL1, CCT6A, CD274, CD302, CDC123, CDC14B, CDC20, CDC25A, CDC25B, CDC25C, CDC45, CDC6, CDC7, CDCA2, CDCA3, CDCA4, CDCA5, CDCA8, CDK1, CDK2, CDK4, CDK5R1, CDKN1C, CDKN3, CDO1, CDT1, CEACAM20, CENPA, CENPC, CENPE, CENPF, CENPH, CENPI, CENPK, CENPL, CENPM, CENPN, CENPO, CENPQ, CENPU, CENPW, CEP152, CEP250, CEP55, CEP97, CERT1, CFAP20DC, CFAP69, CFAP70, CFAP97, CHAC1, CHAC2, CHAF1A, CHAF1B, CHCHD7, CHEK1, CHEK2, CHIC1, CHRDL1, CHRNA5, CHST11, CHTF18, CIAO2B, CIMIP6, CIRBP, CIT, CKAP2, CKAP2L, CKLF, CKS1B, CKS2, CLCN5, CLDN11, CLDN5, CLEC7A, CLK1, CLK4, CLMN, CLSPN, CMC2, CMPK2, CMTR1, CNIH4, CNN1, CNOT6L, CNOT9, COA6, COCH, COG6, COL17A1, COLGALT1, COMMD5, COMMD6, COPG1, COPS5, COQ2, COX7A1, CPE, CPSF3, CRBN, CREBRF, CRY2, CSE1L, CSK, CSNK1D, CSRNP3, CSTF1, CSTF2, CTDSP1, CTDSPL, CTHRC1, CTPS1, CTSA, CTSF, CX3CR1, CXCL10, CXCL11, CXCL14, CXCL9, CYBC1, CYBRD1, CYP20A1, CYRIB, DARS2, DBF4, DBNDD1, DCAF13, DCTPP1, DDIAS, DDX17, DDX27, DDX39A, DEF8, DELE1, DEPDC1, DEPDC1B, DESI1, DESI2, DHDH, DHRS12, DHTKD1, DIAPH3, DICER1, DIXDC1, DLGAP5, DNA2, DNAJA1, DNAJA3, DNAJB11, DNAJC22, DNAJC9, DNMT1, DOHH, DONSON, DPM1, DPP3, DPY30, DSCC1, DSN1, DST, DTL, DTWD1, DTYMK, DUS2, DUSP6, DYNLL1, DYRK2, E2F1, E2F2, E2F3, E2F5, E2F7, E2F8, ECE2, ECHDC2, ECRG4, ECT2, EEF1A1, EEF1E1, EEF2K, EFCAB14, EIF2S2, EIF4E2, EIF4E3, EIF4EBP1, ELF4, ELOC, EMC6, EMC8, EME1, EMG1, ENTR1, ENTREP1, ENY2, EPC1, EPHX2, EPO, EPS15, ERCC6L, ERGIC2, ESCO2, ESPL1, EXO1, EZH1, EZH2, FAM111B, FAM13B, FAM161B, FAM228A, FAM229B, FAM47E, FAM50A, FAM91A1, FANCA, FANCB, FANCC, FANCD2, FANCG, FANCI, FARSA, FASTKD4, FASTKD5, FAXDC2, FBXL3, FBXL6, FBXO5, FCGR3A, FEN1, FERMT3, FHL1, FIRRM, FLVCR1, FLVCR2, FMNL1, FNDC3A, FOXM1, FOXRED2, FPR3, FREM1, FRY, FXYD1, G2E3, GABPB1, GALNS, GAPDH, GAS2L3, GBP1, GBP5, GCH1, GEMIN6, GEN1, GGCT, GGH, GINS1, GINS2, GINS3, GINS4, GLI3, GLRX3, GMIP, GMPPA, GMPS, GNB1L, GNG12, GNG7, GNG8, GNGT2, GOLGA8A, GOLGB1, GPALPP1, GPC3, GPIHBP1, GPN1, GPR19, GPR65, GPR84, GPRASP2, GPSM2, GRAMD1C, GRK3, GRK6, GSDMD, GSN, GSTM2, GSTO1, GTF2E1, GTF2H3, GTF2IRD2, GTPBP2, GTPBP4, GTSE1, GUK1, H1-5, H2AC13, H2AC16, H2AC17, H2AC4, H2AX, H2AZ1, H2BC11, H2BC14, H2BC3, H3C10, H3C11, H3C12, H3C15, H3C2, H3C4, H3C6, H3C7, H3C8, H4C16, H4C6, HAMP, HASPIN, HAUS2, HAUS8, HAVCR2, HBP1, HCAR3, HDAC5, HDIP1, HELLS, HES6, HGH1, HIBCH, HJURP, HLF, HM13, HMGA1, HMGB2, HMGB3, HMMR, HMOX2, HNRNPDL, HOXA5, HOXA7, HPCAL1, HPRT1, HPSE, HS1BP3, HS3ST3B1, HSPA14, HSPB1, HSPD1, HSPE1, HYI, ICOS, ID4, IFI30, IFIH1, IFT88, IGIP, IL10, IL20RB, IL2RA, IL33, IL4I1, IMPDH1, INAVA, INCENP, INMT, INPP4A, INTS8, INTU, IQGAP3, IRAK1, IRS2, ITGA7, ITM2B, ITPKA, JHY, JMJD6, JPT1, KATNAL1, KBTBD3, KCNB1, KCND3, KCTD5, KIAA0513, KIF11, KIF14, KIF15, KIF18A, KIF20A, KIF20B, KIF21B, KIF22, KIF23, KIF2C, KIF4A, KIFC1, KIZ, KLHDC1, KLHL29, KLHL36, KMT2E, KMT5A, KNL1, KNSTRN, KNTC1, KPNA2, KRAS, KREMEN2, KRTAP19-5, KTI12, LACTB2, LAG3, LAPTM4B, LAPTM5, LGALS9, LIFR, LILRB1, LILRB4, LIMK1, LIMS2, LIN9, LIPE, LMBRD1, LMNB1, LMNB2, LPAR2, LPCAT1, LRIG1, LRP8, LRR1, LRRC49, LRRC59, LRRCC1, LSG1, LSM4, LTA, LTBP4, LYPLA1, LYRM9, LZTFL1, MAD2L1, MAGI2, MAGOH, MAGOHB, MAMDC2, MAML3, MAN2A2, MAN2B1, MANF, MAOA, MAPKBP1, MAPRE1, MARCHF1, MBD5, MBNL2, MCM10, MCM2, MCM4, MCM5, MCM6, MCM8, MCOLN2, ME2, ME3, MEF2D, MELK, MEMO1, MFAP2, MFSD12, MGAT2, MICU3, MIS18A, MKI67, MKRN3, MLXIPL, MME, MMP1, MMP11, MND1, MPHOSPH8, MPHOSPH9, MPV17L2, MRGBP, MRNIP, MROH1, MROH8, MRPL12, MRPL13, MRPL14, MRPL15, MRPL17, MRPL35, MRPL37, MRPL47, MRPL51, MRPS12, MSH2, MSH6, MSRA, MST1, MTDH, MTFR1, MTFR2, MTHFD2, MTIF2, MTIF3, MTMR10, MTURN, MYBL1, MYBL2, MYH11, MYLK, MYO19, MYO9B, N4BP2L1, N4BP2L2, NACC1, NAGA, NAGK, NARF, NAT10, NBEAL1, NBN, NBR1, NCAPD2, NCAPG, NCAPG2, NCF2, NCKAP1L, NDC1, NDC80, NDRG2, NDST2, NDUFA9, NDUFAB1, NDUFB9, NEIL1, NEIL3, NEK2, NFE2L3, NFIC, NFKBIB, NFKBIE, NHLRC3, NIBAN1, NIPSNAP1, NKTR, NLN, NLRC4, NME5, NOD2, NOL10, NOP2, NOP53, NOP56, NOP9, NOSTRIN, NPFF, NPHP3, NPW, NRBP1, NRM, NT5DC1, NTMT1, NTN4, NTRK2, NUDT1, NUDT5, NUF2, NUP155, NUP62, NUP85, NUP93, NUSAP1, NUTF2, OAS1, OAS2, OASL, OIP5, OLR1, OR7E24, OR8B8, ORC1, ORC6, ORM1, ORMDL2, OTUD6B, OTX1, P2RY6, P4HB, PABPC1, PACC1, PALB2, PALM, PAQR4, PARPBP, PASK, PBK, PCLAF, PCM1, PCMT1, PCNA, PDCD2L, PDCD5, PDCD6IP, PDE11A, PDE2A, PDIA4, PDIA6, PDSS1, PEDS1, PELI2, PER3, PFDN5, PFN1, PGAP6, PGK1, PGM5, PHF1, PHF19, PHF21A, PHF5A, PHKG2, PHYHD1, PI4K2B, PIF1, PIK3R1, PIMREG, PITX1, PJA2, PJVK, PKMYT1, PLA2G12A, PLA2R1, PLAUR, PLCD1, PLEK, PLEKHG5, PLK1, PLK2, PLK4, PLSCR4, PMM2, PMPCB, PNP, PNPLA2, PNPLA7, PNPT1, PNRC1, POC1A, POLA2, POLD1, POLE2, POLQ, POLR1G, POLR2D, POMT2, POP1, PPAN, PPID, PPIL1, PPM1G, PPP1CA, PPP1R12B, PPP1R14A, PPP1R14B, PPP1R3B, PRC1, PRDM5, PRDX1, PRDX4, PRIM1, PRIM2, PRKDC, PRR11, PSMA4, PSMA5, PSMA6, PSMA7, PSMB2, PSMB5, PSMC3IP, PSMC4, PSMD11, PSMD14, PSMD2, PSMD7, PSMD8, PSME2, PSRC1, PTGR3, PTPN21, PTPN6, PTPN7, PTPRO, PTTG1, PTTG2, PURA, PUSL1, PYCR1, PYCR3, QDPR, RAB35, RAB5IF, RAB8A, RACGAP1, RAD51, RAD51AP1, RAD54B, RAD54L, RAE1, RAI2, RALY, RAN, RANBP1, RAPGEF3, RASAL1, RBIS, RBL1, RBM17, RBM38, RCC1, RCC2, RECQL4, REEP4, REEP5, RELT, RFC2, RFC4, RFWD3, RFX5, RGS19, RGS5, RHEBL1, RHNO1, RIBC2, RIC3, RIPK2, RMDN2, RMI2, RNASE4, RNASEH1, RNASEH2A, RNF11, RNF166, RNF180, RNF213, RNF24, RNF39, RNPC3, RPL21, RPL23, RPL32, RPL34, RPN1, RPN2, RPP40, RPS23, RPS6KA4, RPUSD1, RRM2, RRP36, RRS1, RSAD2, RTKN2, RUMY1, RUMY4, RUVBL1, RYK, S100A11, SAC3D1, SACK1D, SACM1L, SAE1, SAMSN1, SAPCD2, SC5D, SCN2B, SCN4B, SCRN2, SCT, SDE2, SDS, SEC31B, SEC61G, SELENOP, SEMA7A, SEPHS2, SERINC1, SERP2, SETBP1, SF3A3, SFRP1, SFT2D2, SGO1, SGO2, SH3BGRL3, SH3BP1, SH3D19, SHC2, SHCBP1, SHKBP1, SHMT2, SIGLEC9, SIK2, SIK3, SIRT6, SIRT7, SKA1, SKA2, SKA3, SLAMF8, SLC16A3, SLC17A9, SLC19A1, SLC25A13, SLC25A19, SLC25A5, SLC27A1, SLC30A6, SLC35A2, SLC35B1, SLC36A1, SLC38A12, SLC45A4, SLC48A1, SLC52A2, SLC68A1, SLC7A5, SLC7A6OS, SLC7A7, SLX4, SMAD5, SMARCA1, SMARCA2, SMARCC2, SMARCD3, SMC4, SMC6, SNRPA1, SNRPB, SNRPB2, SNRPC, SNRPD1, SNRPF, SNRPG, SNX1, SNX8, SOAT1, SORBS1, SORBS3, SP110, SPAG5, SPART, SPATA18, SPATA6, SPC24, SPC25, SPDL1, SPEF2, SPNS1, SPRING1, SPRY1, SPRY2, SPTAN1, SQLE, SRC, SRD5A1, SREK1, SRI, SRPRB, SRSF5, SRSF8, SS18L1, SSBP2, SSNA1, STARD4, STAT1, STAT5B, STIL, STIP1, STMN1, STX12, STXBP1, SUV39H1, SUV39H2, TACC3, TACO1, TAF2, TAF4, TAF5, TAP1, TBC1D13, TBC1D31, TBC1D7, TCF19, TCP1, TCP11L2, TDO2, TDP1, TEAD4, TECPR2, TEDC2, TEP1, TFEC, TFRC, TGFB1, TGS1, THRA, THSD1, TICRR, TIFAB, TIGIT, TIMELESS, TIMM17A, TIMM23, TIMM50, TIMM8A, TIMP4, TINCR, TIPIN, TK1, TLCD3A, TLE5, TMC6, TMEM14A, TMEM208, TMEM65, TMPO, TNF, TNFRSF9, TNFSF4, TNPO3, TNS1, TNS2, TNXB, TOMM40, TOMM5, TOMM7, TONSL, TOP2A, TOR1B, TOR4A, TPD52L2, TPI1, TPM3, TPT1, TPX2, TRAF2, TRAIP, TRAK1, TREM1, TRIM11, TRIM27, TRIM59, TRIP13, TRMT44, TRMT9B, TROAP, TSC22D1, TSPAN17, TTC13, TTC28, TTF2, TTK, TTYH3, TUBA1A, TUBA1B, TUBA1C, TUBB, TUBB3, TXNIP, TYMS, UAP1L1, UBE2A, UBE2C, UBE2S, UBE2T, UBE2V2, UBFD1, UCK2, UFD1, UHRF1, UNC93B1, UQCC4, URB2, USP18, USP33, USP39, USP47, VAC14, VAMP2, VAPA, VAV2, VBP1, VKORC1, VPS36, WDFY2, WDHD1, WDR12, WDR19, WDR4, WDR62, WDR76, WNT2, XPO1, XPO5, XPOT, XRCC3, YAP1, YWHAZ, ZAR1L, ZBTB16, ZBTB20, ZBTB4, ZBTB44, ZBTB47, ZC3H6, ZER1, ZFP2, ZMAT1, ZNF106, ZNF219, ZNF280D, ZNF367, ZNF395, ZNF473, ZNF483, ZNF540, ZNF595, ZNF598, ZNF621, ZNF658, ZNF695, ZNF707, ZNF782, ZNF787, ZNF846, ZNF850, ZNFX1, ZWILCH, ZWINT, ZYG11A

Column: MOL2-13-2278-s002.xlsx-Suppl_table_7-Unnamed_16
Genes (923): ABCA8, ABCC9, ABCD2, ABLIM1, ACACB, ACKR1, ACSL1, ACSL4, ACTBL2, ACTR6, ACVRL1, ADAM33, ADAMTS9, ADAMTSL1, ADAMTSL4, ADAR, ADCY4, ADGRF5, ADGRL4, ADM, ADNP, ADPRH, ADRA1A, ADRA2A, ADRA2B, ADRB2, ADSS2, AFF1, AFG2B, AGR3, AKAP12, AKR1C1, ALDH1A1, ALDH2, ALDOC, ALG1, ALPL, ANGPT1, ANGPTL2, ANGPTL4, ANK2, ANKDD1A, ANKEF1, ANKRD35, ANTXR2, ANXA1, ANXA11, ANXA9, AOC3, AP1G2, AP1M2, AP1S1, AP1S3, APBB1IP, APLNR, APOB, APOO, AQP1, AQP7, ARAP3, ARF3, ARFGEF3, ARHGAP10, ARHGAP23, ARHGAP31, ARHGAP4, ARHGEF16, ASB7, ATF3, ATP10B, ATP2B4, ATP2C2, ATP6V0B, ATP6V1G1, ATP8B1, AVPR1A, B4GALNT4, B4GALT3, B9D2, BCAS4, BCCIP, BCDIN3D, BDH1, BHMT2, BICDL2, BIN1, BLOC1S4, BMP2, BMP6, BMX, BPNT1, BRD8, BRI3BP, BTNL9, BUB3, C1QTNF1, C2orf15, C3AR1, C3orf38, C3orf52, C8orf58, C9orf72, CACFD1, CALCRL, CAMSAP3, CARD6, CASKIN1, CASP10, CAV1, CAV2, CAV3, CAVIN1, CAVIN2, CBLC, CCDC102B, CCDC107, CCDC120, CCDC177, CCDC178, CCDC3, CCDC69, CCDC74B, CCDC85C, CCDC88A, CCL14, CCNB1, CD209, CD300LG, CD34, CD36, CDC14B, CDC50B, CDH23, CDH5, CDIP1, CDK20, CDS1, CELF2, CELSR1, CELSR2, CENPU, CEP112, CEP41, CEP85L, CEP97, CERS2, CERS4, CERS6, CES1, CFAP298, CFD, CFLAR, CGN, CHCHD1, CHRDL1, CKS2, CLBA1, CLDN3, CLDN5, CLDN7, CLEC1A, CLEC2B, CLEC3B, CLEC4G, CLIC4, CLIP4, CLK2, CLMP, CNIH1, CNKSR1, CNPY2, CNRIP1, COA6, COG7, COL25A1, COL4A2, COPZ1, COQ4, CORO2A, COX4I2, COX7A1, CR1, CR1L, CRB3, CRYAB, CSF3, CSGALNACT1, CSNK1A1L, CSNK1G1, CSTF1, CTIF, CTSC, CXCL12, CXCL2, CXCL5, CYB561, CYB5R3, CYP11A1, CYP7B1, CYRIA, CYYR1, DAB2, DAD1, DAP3, DBNDD1, DCAF11, DCLRE1A, DCTPP1, DDAH1, DDR1, DDR2, DDX3X, DEDD2, DEFB124, DENND2C, DENND5A, DIAPH2, DIPK2B, DLG3, DLG5, DNAJA3, DNAJB4, DNAJC16, DNAJC9, DNASE1L2, DOCK11, DOP1B, DPCD, DPT, DPY30, DPYSL3, DRC10, DTX1, DUSP1, DUSP16, DYNC2I2, DYNLT2B, DYSF, EARS2, EBF1, EBF3, EBNA1BP2, ECSCR, EDC3, EDNRB, EEIG1, EFNB1, EGFL7, EGFLAM, EGFR, EGLN2, EGR1, EHBP1, EHD2, EIF2AK3, EIF2B4, EIF2B5, ELAVL1, ELF3, ELK3, ELMO1, ELMO3, EMCN, EMG1, EMP1, ENOPH1, ENPP2, EPAS1, EPB41L2, EPB41L5, EPCAM, EPHA10, EPN3, EPS8L1, EPS8L2, ERBB3, ERG, ERI2, ESAM, ESR2, ESRP1, ESRP2, ETS1, F13A1, FABP5, FAHD1, FAM107A, FAM110C, FAM110D, FAM120A, FAM13A, FAM162B, FAM180B, FAM199X, FAM228A, FAM89A, FAT1, FBXL16, FBXO16, FBXO28, FBXO46, FERMT2, FGF7, FHL1, FILIP1, FKBP4, FLAD1, FLI1, FLT1, FLT4, FMNL2, FNDC4, FOLR2, FOSB, FOSL2, FOXA1, FOXN2, FOXN3, FOXO1, FXYD1, FXYD2, FXYD3, FYN, FZD4, GABRE, GALNT15, GALNT4, GALNT7, GAST, GATA3, GBP6, GCOM1, GEMIN6, GEMIN7, GFER, GFRA2, GIMAP1, GIMAP4, GIMAP6, GIMAP7, GIMAP8, GINS2, GIPC2, GJA4, GLYAT, GMCL1, GNG11, GNG2, GON7, GPATCH11, GPBAR1, GPC3, GPD1, GPHRB, GPIHBP1, GPR146, GPR160, GPR4, GREB1, GRHL2, GRK5, GRTP1, GSKIP, GSN, GSTA2, GTF2IRD1, GUCA2B, GYPC, H2AC12, H2AC19, H2AC4, H2AC6, H2AC7, H2AZ1, H2BC12, H2BC13, H2BC14, H2BC17, H2BC21, H2BC5, H2BC9, H3-3A, H3C1, H3C10, H3C12, H3C6, H4C12, H4C15, H4C6, HAAO, HABP4, HACD3, HAGHL, HAT1, HCAR3, HDAC1, HDAC11, HEPACAM, HIF3A, HLX, HMGCR, HMGN1, HNRNPC, HNRNPCL1, HNRNPH2, HOOK1, HPN, HSPA12B, HSPB2, HSPB6, HSPB7, HSPG2, HYAL4, HYLS1, ICAM2, ID1, IER3IP1, IER5L, IFFO1, IFT70A, IGFBP6, IHO1, IL15RA, IL18BP, IL26, IL33, IL3RA, IL4R, IL6, IL6R, ILF2, INKA2, INPPL1, INTS14, IQCE, IRAG1, IRX5, ITGA5, ITGA7, ITIH5, ITPRIP, ITPRIPL1, JAM2, JKAMP, JTB, JUND, KANK3, KATNIP, KCNB1, KCNIP2, KCNK6, KCTD10, KCTD12, KDF1, KDM5B, KIF17, KIF26A, KIRREL1, KLF2, KLF4, KPTN, KRT18, KRT19, KRTAP19-5, KRTCAP3, LAMA4, LCMT1, LCMT2, LCOR, LDB2, LDHAL6A, LEP, LGI4, LHX6, LILRB5, LIMS2, LIX1L, LLGL2, LMO2, LMOD1, LONRF2, LONRF3, LRBA, LRP1, LRRC56, LRRC70, LRRC73, LRRC8C, LRRC8E, LSR, LTAP1, LYSMD1, LYVE1, MAF, MAGOHB, MAL2, MALL, MAML2, MAP1B, MAP3K6, MAP3K9, MAP4, MAP7, MARCO, MARVELD2, MARVELD3, MBNL1, MBNL3, MBOAT7, MCAM, MCTP1, MED25, MEDAG, MEF2C, MEOX1, MGLL, MIER2, MINDY1, MLF2, MLPH, MME, MMP19, MMRN2, MORN2, MREG, MRGPRF, MRPL14, MRPL35, MRPL42, MRPL51, MRPS34, MRPS35, MSI2, MSN, MT-ND5, MTCL3, MYB, MYCBP, MYCT1, MYEF2, MYH9, MYL9, MYOM1, MZT2B, NABP1, NAMPT, NAP1L4, NAT14, NAXE, NCDN, NCOA4, NDE1, NDEL1, NDUFA7, NECTIN2, NEK4, NFATC2, NHSL3, NIPA2, NIPSNAP1, NIT2, NMT2, NMUR1, NOTCH4, NPAP1, NPR1, NPR2, NR2F6, NR5A2, NRN1, NRP1, NSD2, NT5E, NUCB1, NUDT16L1, NUP210, OCIAD2, OVOL1, OVOL2, PAFAH1B3, PAGR1, PAICS, PAIP1, PALM2AKAP2, PALMD, PARD6B, PASK, PCDH9, PCLAF, PCSK5, PDE2A, PDE3A, PDIK1L, PDZD11, PDZD2, PEAK1, PECAM1, PET100, PEX11B, PEX13, PGF, PGM5, PHACTR2, PHKG2, PICALM, PIERCE1, PIGO, PIK3IP1, PIK3R2, PIP4K2C, PKDCC, PKP3, PLA2G2A, PLAC9, PLAGL1, PLEKHM1, PLPP1, PLPP2, PLPP7, PLPPR4, PLS1, PLTP, PNRC1, PODN, POGK, POLR2J2, POLR3K, POMC, PPA2, PPARG, PPAT, PPP1R12B, PPP1R14A, PPP1R18, PPP1R1A, PPP1R3D, PPP2R1B, PRELID3B, PREX2, PRG2, PRKN, PRR15L, PRR19, PRRG2, PRRG4, PRSS8, PSENEN, PTGDS, PTPA, PTPRB, QKI, QPCTL, RAB17, RAB25, RAB40C, RAD18, RAE1, RAPGEF2, RAPGEF3, RARRES2, RASA3, RASGRF2, RASGRP2, RASGRP3, RASIP1, RASSF7, RBBP7, RBMS1, RBMS3, RCAN2, RDH5, REM2, RGCC, RGL1, RHNO1, RHOD, RHOJ, RHOQ, RHPN1, RMI1, RNASE1, RNF122, RNF150, RNF222, RNF7, ROBO4, ROCK2, RPAP3, RPF1, RPL26L1, RPP38, RPUSD1, S100A4, S1PR1, SAA1, SAA2, SACK1H, SAMD10, SAP130, SBDS, SBK1, SCARA5, SCARF1, SCN9A, SCNN1A, SCYL3, SDC3, SDCBP, SEC14L1, SEC23B, SELENOI, SELP, SEMA3G, SERINC2, SERP1, SERPING1, SERTAD3, SFXN2, SGK2, SH2D3C, SH3GLB1, SHANK3, SHE, SHOX2, SIAH2, SIDT1, SIK2, SIPA1L3, SIX4, SKAP2, SKI, SLC16A7, SLC19A2, SLC22A7, SLC25A15, SLC25A29, SLC2A14, SLC2A4, SLC30A6, SLC35D4, SLC35E1, SLC37A1, SLC39A6, SLC43A3, SLC44A2, SLIT3, SMG9, SMS, SNRNP25, SNRPG, SNX18, SNX21, SNX29, SOD3, SORBS1, SOS1, SOX12, SOX17, SP8, SPATA2L, SPDEF, SPEN, SPINT1, SPINT2, SPIRE2, SPNS2, SPRY1, SPTBN1, SRGAP2B, SRP9, SRPK2, SS18L2, SSX2IP, ST6GALNAC3, ST6GALNAC6, STARD10, STARD8, STARD9, STAT5A, STAT5B, STK36, STRBP, STX11, STX2, STX3, STX8, STXBP2, SUCO, SV2B, SVEP1, SWAP70, SWSAP1, SYDE1, SYNE1, SYNE3, SYNE4, SYNPO, TADA1, TAF4, TAL1, TAMALIN, TARBP2, TBCA, TBX15, TBX18, TBX2, TDP1, TDRD10, TEDC2, TEK, TESMIN, TF, TFEB, TGFB1I1, TGFBR2, THSD7A, TJP3, TLR4, TM9SF1, TMC4, TMCO1, TMED3, TMEM125, TMEM141, TMEM181, TMEM25, TMEM273, TMEM37, TMEM43, TMEM88, TMEM9, TNFAIP8, TNFRSF10D, TNFRSF8, TNFSF12, TNS1, TNS2, TNXB, TOM1L1, TOR1A, TPO, TPP1, TPRN, TRAM1L1, TRAPPC13, TRIB3, TRIM11, TRIM27, TRIP10, TRPM4, TRPM6, TRPS1, TRUB1, TSEN34, TSPAN1, TSTD1, TTC28, TTC39A, TTC7A, TTC9B, TUBB6, TUFT1, TWF1, TWIST2, TXNDC9, UBFD1, UBTF, UFC1, UQCC3, USHBP1, UTRN, VAMP8, VEGFC, VGLL3, VIM, VPS72, VSIR, VWCE, VWF, WASHC2C, WBP11, WDR82, WHAMM, WIPF1, YEATS4, YIPF3, YIPF6, YME1L1, YY1, ZBTB41, ZBTB42, ZBTB9, ZDHHC16, ZEB2, ZFP30, ZFP36, ZFP36L2, ZG16B, ZNF106, ZNF165, ZNF184, ZNF2, ZNF20, ZNF233, ZNF239, ZNF281, ZNF296, ZNF417, ZNF438, ZNF443, ZNF48, ZNF512B, ZNF544, ZNF552, ZNF576, ZNF581, ZNF587, ZNF681, ZNF814, ZNF823, ZNF865, ZNF875, ZNF91

Column: MOL2-13-2278-s002.xlsx-Suppl_table_7-Unnamed_24
Genes (218): ABCD1, ACTR3, ADRM1, AKAP11, ANKRD36, AP1M1, ARGLU1, ASF1B, ASPM, AUNIP, AURKA, AURKB, B3GNT7, BAK1, BID, BIRC5, BLM, BLTP1, BMP8A, BRCA2, BUB1, C19orf44, C2, C8orf44-SGK3, CACHD1, CCDC7, CCL11, CCNB2, CCNE2, CDC14B, CDC25A, CDC25C, CDC45, CDCA8, CDKN3, CENPA, CENPC, CENPE, CENPI, CENPM, CENPN, CENPU, CEP55, CFAP69, CHST11, CKAP2L, CKLF, CLK1, CTNND1, CXCL10, CXCR3, CYC1, DDIAS, DEPDC1B, DESI1, DMTF1, DNAJA1, DOHH, DTYMK, E2F2, E2F8, EIF2S2, EIF4E2, ELF4, ELOC, ESCO2, ESPL1, FAM32A, FAM50A, FBXO5, FCGR3A, FOXM1, FPR3, G6PD, GINS1, GINS4, GMPPA, GOLGA8A, GORASP2, GPALPP1, GRK6, GSTO1, GTF2IRD2, GTSE1, H2AC13, H2AC16, H2AZ1, H3C10, HAPLN2, HAVCR2, HJURP, HM13, HMBOX1, HMMR, HMOX2, HPSE, HS3ST3A1, HS3ST3B1, HSD17B10, IFI30, IL4I1, INKA1, INTU, JMJD7-PLA2G4B, KCTD5, KIF15, KIF18A, KIF20A, KIF2C, KIF4A, KIFC1, KLF17, KNL1, KRABD2, KTI12, LMNB1, LMNB2, LPAR5, MAML3, MAN2B1, MAPKBP1, MAPRE1, MARCHF1, MCM2, MCM6, MCRS1, MED10, MELK, MFSD12, MRPL57, MRPS12, MSRB1, MTFR1, MTFR2, NAA16, NAGA, NOD2, NPHP3, NRM, NTMT1, NUDT5, NUSAP1, OAS1, OIP5, OR8B8, ORC6, ORMDL2, PCLAF, PCNA, PHF19, PIF1, PIMREG, PLAUR, PMM2, PNISR, PPIB, PRC1, PSMB2, PSMC4, PTPRO, PTTG1, RAB35, RAB5IF, RACGAP1, RAD51, RAD51AP1, RALY, RAN, RBM6, RFC2, RNASEH1, RNF180, RNPC3, RRM2, SACK1D, SAPCD2, SDS, SEC24A, SFRP1, SGO1, SHKBP1, SLC27A1, SLC52A2, SLC7A7, SMARCA2, SNRPB2, SNX8, SPC24, SPC25, SPNS1, SREK1, SRSF11, SSBP2, TAF1, TDP1, TGFB1, TMED9, TNFSF4, TOP2A, TPD52L2, TPX2, TRAPPC3L, TRIM59, TTC17, TUBA1A, TUBA1B, TUBA1C, UBE2C, UBE2L3, UBFD1, VKORC1, ZDHHC12, ZMYND11, ZNF141, ZNF483, ZNF763, ZNF782, ZWILCH
